Paper: PMC4021415
Gene lists read by software from the paper's tables and supplementary files (Rummagene). Names were converted to human gene symbols, whatever the organism studied; row order is not kept.

Column: 1479-5876-12-99-S2.xlsx-diseaseSet_genecards_txt-Gene_symbol
Caption: using 33 keywords, and a total of 317 genes related to five diseases (obesity, T**2**)  Additional file 2: Table S2List of diseases and pathological symptom related genes  Click here for file
Genes (317): SRC, PLA2G7, IL6, PDGFB, ATP2A1, GNAS, JAK3, HIF1A, COMT, ACE2, FLT1, TF, MERTK, ENO2, MLH1, CD4, CTNNB1, MMP1, STK11, MPO, KDR, PTPN6, POMC, BMP7, MMP2, IRAK1, SSTR2, VEGFA, SOD1, FN1, HK2, IL1B, ITGB2, SMAD2, CYP1A2, DNMT1, UBE2D1, ARG1, EP300, ALDOA, HMOX2, PTK2, CDK4, TP53, HMOX1, NOS1, FGF1, COL3A1, MAPK3, GBA1, NQO1, MAP3K7, PSEN1, TNFRSF1B, DDC, LCK, IGF1, MMP7, GLUL, KIT, MMP12, BCHE, LDLR, TGFB3, TEK, MMP14, GLB1, BMP4, HSPA1A, CYP1A1, ESR1, PPARG, PTEN, TNF, NCAM1, CTSK, LIG4, PLAT, ERCC2, FGFR1, ITK, PRKCE, PRKCQ, BRCA1, PTK2B, MSH2, TFRC, TGFBR2, LRP1, PTPRF, GYS1, NOTCH1, MAPK12, GSR, ALDH2, SGK1, PGR, MDM2, RPS6KA3, PRKCZ, BAX, IGF2, FGFR3, PTGS1, CHEK2, VIM, CDH5, ACVR1, BTK, PIK3CG, RB1, VDR, MMP3, CD34, ATP2A2, TGM2, ICAM1, PROC, RAF1, TGFB1, IL1R1, FOS, OGG1, EPHB2, MAPK14, LMNA, ODC1, FLT4, TIMP2, KCNQ1, GPI, NOS3, IDH1, RET, MMP13, CXCR4, ITGB3, AKR1C3, PRDX6, MAPK7, PIK3R1, RAC1, FAS, F9, ABCB1, FGFR2, PRKAR1A, F2, CDKN1A, HGF, CYP2D6, EGFR, RAD51, GSK3B, CCND1, ESR2, ERBB3, PIK3CA, NTRK2, MSH6, GCK, ATM, ATP1A2, NCOA3, CBS, LYN, KLK3, MAPK8, UCHL1, CASP1, CCND3, VWF, ECE1, STAT3, ERBB2, CXCL8, CALR, MMP8, JAK2, STAT1, MAPK9, PARP1, PPARA, IL2, TH, ADK, SMAD4, SLC6A3, CHEK1, PLAU, COL1A1, TYMS, ALDH5A1, BCL2, SERPINE1, PLG, TLR4, C3, MAPK11, CAV1, TNFSF10, GJA1, FASN, CCNA2, TERT, BCL2L1, PTPN11, ERBB4, BMPR2, HDAC1, FLT3, AKT1, AR, CTSD, MAPK1, AKT2, GRIN1, IRS1, EGR1, RARB, HTR2C, SPP1, SERPINA1, ANXA5, PLA2G2A, NR3C1, IL2RA, NFKBIA, ITGB1, GAPDH, CDKN1B, ADAM12, CD44, ETS1, ALPL, DPP4, TGFBR1, APP, INSR, TNFRSF10B, TNFRSF1A, SOD2, IGF1R, DES, ANPEP, ACHE, EDNRA, PDGFRA, ADORA1, MMP9, BMPR1A, GSTP1, SYK, CA2, NFKB1, CDH1, STAT5A, PTPN1, PDGFRB, MME, MAPK10, CAT, HSPB1, RAC2, MAPT, CBL, PLCG2, ITGA2B, ADA, ACE, ANXA1, ABL1, MYH9, SHH, HRAS, AKR1B1, HSPA8, ZAP70, CCL2, PTGS2, CASP3, ITGA4, TNC, CSK, BRAF, PRKCA, FGF2, CCKBR, SELL, CFH, RPS6KB1, MAOA, AGTR1, PDPK1, SELE, CTSB, PTPRC, RARA, APC, MMP10, BMPR1B, HDAC2, ADRB2, SELP, F10, MYC, CHRM3, RXRA, ADAM10, CASP8, CDK2, NTRK1, JUN, NTRK3, CLU, IKBKB, LPL
